Paper: PMC12692624
Gene lists read by software from the paper's tables and supplementary files (Rummagene). Names were converted to human gene symbols, whatever the organism studied; row order is not kept.

Column: foods-14-03989.nxml-Table_4-Unnamed_0; foods-14-03989.nxml-Table_2-Unnamed_0
Genes (6): QPCT BGLAP ASAH1 TCN1 PRKAR1A ERMAP
